Paper: PMC11511846 (part 4 of 4)
Gene lists read by software from the paper's tables and supplementary files (Rummagene). Names were converted to human gene symbols, whatever the organism studied; row order is not kept.

Column: 42003_2024_7078_MOESM3_ESM.xlsx-ST19-Unnamed_19
Genes (1169): AAAS, AARS1, AARS2, ABAT, ABCA12, ABCA3, ABCA4, ABCB11, ABCB4, ABCC1, ABCC6, ABCC8, ABCC9, ABCD1, ABHD5, ABL1, ACAD9, ACADM, ACADSB, ACADVL, ACAT1, ACSF3, ACTA1, ACTC1, ACTG2, ACTN1, ACTN2, ACVR1, ACVRL1, ADA2, ADAM9, ADAR, ADCY5, ADSL, AFG2A, AFG3L2, AGA, AGBL5, AGK, AGL, AGPAT2, AGXT, AHI1, AICDA, AIP, AIRE, ALB, ALDH18A1, ALDH1A3, ALDH3A2, ALDOB, ALG1, ALG6, ALG8, ALK, ALOX12B, ALOXE3, ALPL, AMACR, ANK1, ANKH, ANKRD11, ANO10, ANO5, ANTXR1, ANTXR2, AP1B1, AP1S2, AP4M1, APC, APOB, APOC3, APP, APRT, APTX, AR, ARFGEF1, ARG1, ARHGAP26, ARID1A, ARID1B, ARL6, ARSA, ARSB, ARX, ASAH1, ASL, ASNS, ASPA, ASPM, ASPRV1, ASS1, ATL1, ATM, ATP1A2, ATP1A3, ATP2A2, ATP2C1, ATP5F1E, ATP6V0A2, ATP7A, ATP7B, ATP8A2, ATR, ATRX, AUH, AURKC, AVP, AXIN2, B2M, B3GALNT2, B3GALT6, B4GALNT1, B4GALT7, B9D1, BAAT, BAP1, BARD1, BBS1, BBS10, BBS12, BBS2, BBS4, BBS5, BBS7, BBS9, BCHE, BCKDHB, BEST1, BICD2, BLK, BLM, BLTP1, BMP1, BMPR1A, BMPR1B, BMPR2, BRAF, BRAT1, BRCA1, BRCA2, BRIP1, BTD, BTK, C1GALT1C1, C1R, CACNA1A, CACNA1C, CACNA1E, CACNA1F, CACNA1G, CACNA1H, CACNA1S, CACNA2D2, CALM1, CALM3, CAMK2B, CAPN3, CARD11, CASK, CASQ2, CASR, CAV3, CBL, CBS, CC2D2A, CCDC39, CCL2, CCM2, CCN6, CD207, CD36, CD3E, CD40, CD40LG, CDC42, CDC45, CDC73, CDH1, CDH23, CDIN1, CDK13, CDK8, CDKL5, CDKN1C, CDKN2A, CDX2, CEP104, CEP135, CEP250, CEP290, CEP57, CEP97, CFAP418, CFH, CFTR, CHD2, CHD4, CHD7, CHD8, CHEK2, CHKB, CHM, CHN1, CHRND, CHRNE, CIC, CLASP1, CLCN1, CLCN5, CLCN7, CLDN16, CLGN, CLN5, CLN6, CLN8, CLPB, CLPP, CLRN1, CNGA1, CNGA3, CNGB1, CNGB3, CNOT1, CNOT9, COG6, COL10A1, COL11A1, COL12A1, COL1A1, COL1A2, COL27A1, COL2A1, COL3A1, COL4A3, COL4A5, COL6A1, COL6A2, COL6A3, COL7A1, COLQ, COMP, COQ8A, COQ8B, CORIN, COX10, COX6A2, CPLANE1, CPOX, CPS1, CPT1A, CRB1, CREBBP, CRPPA, CRYAB, CRYBB2, CSF1R, CSNK2A1, CSNK2B, CTC1, CTNNB1, CTNS, CTSA, CTSK, CUL3, CWF19L1, CYB5A, CYB5R3, CYBA, CYBB, CYCS, CYFIP2, CYP11B2, CYP17A1, CYP21A2, CYP24A1, CYP26B1, CYP27A1, CYP2R1, CYP4F22, CYP4V2, D2HGDH, DARS1, DBH, DBT, DCX, DDC, DDX3X, DEPDC5, DES, DGKE, DGUOK, DHCR7, DHX30, DICER1, DKC1, DLAT, DLC1, DLD, DMD, DNAAF3, DNAH5, DNAH7, DNAJB6, DNAJC21, DNAJC30, DNASE1L1, DNM1, DNM1L, DOCK8, DOLK, DONSON, DPAGT1, DPM1, DRAM2, DSE, DSG2, DSG4, DSP, DUOX2, DYM, DYNC1H1, DYNC2H1, DYNC2I2, DYNC2LI1, DYRK1A, DYSF, EARS2, EBP, ECEL1, ECHDC1, ECHS1, EDA, EDAR, EDN1, EDN3, EFEMP2, EFNB1, EFTUD2, EGFR, EGR2, EIF2B1, EIF2B2, EIF2B3, EIF2B4, EIF2B5, EIF2S3, EIF4A3, ELANE, ELN, ELP1, ELP2, ENG, EP300, EPHB4, EPM2A, EPRS1, ERBB2, ERCC3, ERCC6, ERCC8, ESCO2, ETFDH, EVC, EVC2, EXOC4, EXT1, EXT2, EYS, EZH2, F11, F13A1, F5, F7, F8, F9, FA2H, FAH, FAM111B, FAM186B, FAM20C, FANCA, FANCB, FANCC, FANCD2, FANCG, FANCL, FARS2, FAS, FASTKD2, FAT1, FBLN5, FBN1, FBN2, FCGR3B, FECH, FGB, FGF5, FGF9, FGFR1, FGFR2, FGFR3, FH, FHL1, FIG4, FKRP, FKTN, FLCN, FLNA, FLNB, FLNC, FLRT3, FLT3, FLVCR1, FMNL2, FOXE3, FOXF1, FOXG1, FOXL2, FOXP1, FRRS1L, FSHB, FUS, FXN, FZD4, G6PC1, G6PC3, G6PD, GAA, GABRA1, GABRB1, GABRB2, GABRB3, GALC, GALNS, GALT, GAN, GANAB, GARS1, GATA2, GATA4, GATA5, GATAD1, GATAD2B, GATM, GBA1, GBE1, GCDH, GCH1, GCK, GCNT2, GDAP1, GDF2, GEMIN4, GFAP, GFI1, GFPT1, GHR, GIGYF2, GJB1, GJB2, GJC2, GLA, GLB1, GLDC, GLDN, GLIS2, GLRA1, GMPPB, GNAL, GNAS, GNAT2, GNB1, GNB4, GNB5, GNE, GNPTAB, GNPTG, GNRHR, GP1BA, GP9, GPR68, GREB1L, GRHL2, GRHPR, GRIA2, GRIA3, GRIN1, GRIN2A, GRIN2B, GRN, GRXCR1, GUCA1A, GUCY2C, GUCY2D, GUSB, HBA2, HBB, HBD, HCN1, HDAC3, HDAC8, HECW2, HESX1, HEXA, HEXB, HGD, HGSNAT, HINT1, HLCS, HMBS, HNF1A, HNF1B, HNF4A, HNRNPA1, HNRNPH2, HNRNPK, HPRT1, HSD17B3, HSD17B4, HSF4, HSPB1, HSPB8, HSPD1, HUWE1, IBA57, IDS, IDUA, IER3IP1, IFNGR1, IFT140, IFT172, IFT43, IFT81, IGFALS, IHH, IKZF1, IKZF5, IL2RG, IL4R, IL6ST, IMPDH1, INS, INSR, INTS8, IQSEC2, IRF6, IRF8, ITGA2B, ITGB2, ITGB3, ITGB4, ITPA, ITPR1, IVD, JAG1, JAGN1, KAT6A, KAT6B, KCNH2, KCNJ11, KCNJ2, KCNJ5, KCNMA1, KCNN2, KCNQ1, KCNQ2, KCNQ3, KCNQ4, KCNT1, KCNV2, KDM4B, KDM6A, KERA, KIAA0586, KIF21A, KIF5B, KIT, KITLG, KRAS, KRIT1, KRT1, KRT10, KRT14, KRT25, L1CAM, LAMA2, LAMA3, LAMB2, LAMB3, LAMC2, LARS1, LBR, LDLR, LGI1, LHCGR, LIPA, LIPT1, LMAN1, LMBR1, LMNA, LMX1B, LONP1, LOXHD1, LPL, LRAT, LRBA, LRP5, LRP6, LRPPRC, LRSAM1, LSS, LYZ, LZTFL1, LZTR1, MAGED2, MAK, MAN2B1, MANBA, MAP2K1, MAP2K2, MAP3K1, MAPK1, MAPKAPK3, MAPRE2, MAPT, MASP1, MC4R, MCCC1, MCCC2, MCM4, MCM9, MCOLN1, MECP2, MED13L, MEF2C, MEGF10, MEIS2, MEN1, MERTK, MESP2, MET, MFN2, MFRP, MFSD8, MGME1, MID1, MITF, MKKS, MKS1, MLH1, MMAA, MMACHC, MMADHC, MME, MMP13, MMUT, MPC1, MPDU1, MPI, MPLKIP, MPP4, MPZ, MRAS, MRE11, MRPS7, MSH2, MSH3, MSH6, MUSK, MUTYH, MVK, MYBPC1, MYBPC3, MYH6, MYH7, MYH9, MYL2, MYLK, MYO1E, MYO5B, MYO7A, MYOC, MYPN, MYRF, MYSM1, NAA10, NAA15, NADSYN1, NALCN, NARS2, NBAS, NBN, NCAPD2, NDP, NDUFA10, NDUFAF1, NDUFAF3, NDUFAF6, NDUFAF8, NDUFB9, NDUFS1, NDUFS2, NEB, NEFL, NEK1, NEK9, NEU1, NEUROD2, NF1, NF2, NFE2L2, NGLY1, NIPA1, NIPBL, NKAP, NKX2-5, NLRC4, NLRP1, NLRP3, NMNAT1, NNT, NOG, NOTCH1, NOTCH3, NPC1, NPHP3, NPHP4, NPHS1, NPRL3, NR0B1, NR2F1, NR3C1, NR3C2, NRAS, NRXN3, NSD1, NT5C3A, NUP93, NYX, OCA2, OCRL, ODAD2, OFD1, OPA1, OPHN1, OPTN, ORC1, ORC6, OSGEP, OTC, OTUD6B, OTULIN, PAFAH1B1, PAH, PAK1, PALB2, PANK2, PANX1, PARN, PAX3, PAX6, PAX8, PCCA, PCCB, PCDH15, PCDH19, PCSK9, PDE10A, PDE4D, PDE6A, PDE6B, PDE6C, PDGFRA, PDGFRB, PDHA1, PDSS2, PDX1, PEX1, PGAP3, PGK1, PHEX, PHF6, PHF8, PHKA2, PHKG2, PIBF1, PIEZO1, PIEZO2, PIGA, PIGC, PIGH, PIGK, PIGN, PIGO, PIGY, PIK3C2G, PIK3CA, PIK3R1, PINK1, PITX2, PKD1, PKD2, PKHD1, PKP2, PLA2G4A, PLA2G6, PLCB4, PLD1, PLEKHA5, PLOD1, PLOD2, PLP1, PLPBP, PMM2, PMP22, PMPCB, PMS2, PNKP, PNP, PNPLA1, PNPO, PNPT1, POGZ, POLG, POLK, POLR2A, POLR3A, POLR3B, POPDC1, POR, POU1F1, POU3F3, PPP2CA, PPP2R3C, PPT1, PRDM16, PRICKLE1, PRKACB, PRKAG2, PRKAR1A, PRKN, PRLR, PRNP, PROC, PROM1, PROS1, PRPF31, PRPF8, PRPH2, PRPS1, PRSS1, PSEN1, PSEN2, PSENEN, PTCH1, PTCHD1, PTEN, PTHLH, PTPN11, PTPN23, PTPRT, PTS, PURA, PYGM, QARS1, QDPR, RAB39B, RAB3GAP1, RAD21, RAD50, RAD51C, RAD51D, RAD9B, RAF1, RAG1, RAG2, RAPSN, RARS2, RASA1, RB1, RBCK1, RBM28, RBPJ, RECQL4, REEP1, REEP6, RELN, RERE, RET, RFT1, RFX5, RFX6, RGS9, RHO, RIMS1, RIPK1, RLIM, RMND1, RNASEH2B, RNF216, ROBO3, RP2, RPE65, RPGR, RPGRIP1, RPGRIP1L, RPS6KA3, RRM2B, RS1, RSRC1, RTN2, RUNX1, RYR1, RYR2, SACS, SAMD9, SAMHD1, SATB2, SBDS, SCARB2, SCN1A, SCN2A, SCN3A, SCN4A, SCN5A, SCN8A, SCN9A, SDHB, SDHC, SDHD, SEC23A, SEC61A1, SEC63, SELENON, SEPSECS, SERPINA1, SERPINB8, SERPINC1, SERPING1, SERPINI1, SETD5, SETX, SF3B2, SF3B4, SGCA, SGCB, SGCE, SGCG, SGK1, SGO1, SGSH, SHANK3, SHH, SHOC2, SI, SIN3A, SIX3, SLC10A7, SLC12A1, SLC12A3, SLC12A5, SLC16A1, SLC16A2, SLC17A5, SLC19A3, SLC22A5, SLC24A5, SLC25A12, SLC25A15, SLC25A42, SLC25A46, SLC26A2, SLC26A3, SLC26A4, SLC2A1, SLC2A2, SLC32A1, SLC34A1, SLC34A3, SLC37A4, SLC38A8, SLC40A1, SLC4A1, SLC4A11, SLC52A2, SLC6A1, SLC6A5, SLC6A8, SLC6A9, SLC7A7, SMARCA2, SMARCA4, SMARCAD1, SMARCC2, SMARCD1, SMC1A, SMC3, SMCHD1, SMN1, SMPD1, SNAP29, SNRPE, SOCS1, SOD1, SOX10, SOX9, SPAST, SPEF2, SPG11, SPG7, SPR, SPRED1, SPTA1, SPTB, SPTBN2, SPTLC3, SRD5A2, SRY, STAG2, STAMBP, STAT1, STAT3, STK11, STS, STXBP1, STXBP2, SUMF1, SURF1, SYCE1, SYCP3, SYNE1, SYNGAP1, TAC3, TACO1, TACR3, TAF1, TAF2, TAF6, TARDBP, TARS1, TBCK, TBK1, TBL1XR1, TBR1, TBX18, TBX22, TBX5, TBXA2R, TBXAS1, TBXT, TCF4, TCTN2, TECTA, TENT5A, TERT, TFAP2A, TG, TGDS, TGFB1, TGFBI, TGFBR1, TGFBR2, TGM1, THOC2, THRB, TIMP3, TINF2, TK2, TLK2, TMC1, TMC6, TMEM107, TMEM138, TMEM231, TMEM67, TNFRSF11A, TNNI3, TNNT2, TNRC6B, TOE1, TP53, TP63, TPI1, TPK1, TPM1, TPO, TPP1, TRDN, TRIM37, TRIOBP, TRIP11, TRIP12, TRMU, TRNT1, TRPA1, TRPM1, TRPM6, TRPS1, TRPV4, TSC1, TSC2, TSEN54, TSHR, TSPAN1, TTC21B, TTC7A, TTN, TTR, TUBA1A, TUBB, TUBB2B, TUBB8, TULP1, TWNK, TYMP, TYR, UBA2, UBA5, UBE3A, UBIAD1, UFSP2, UGDH, UMOD, UNC80, UPB1, UROS, USB1, USH1C, USH2A, USP45, USP9X, VCP, VHL, VLDLR, VMA21, VPS13B, VRK1, VWA8, VWF, WAS, WASHC5, WDFY3, WDR19, WDR35, WDR45, WDR93, WFS1, WNT3, WNT5A, WRN, WT1, XK, XPC, XPR1, XRCC4, YARS2, YY1, ZBTB18, ZBTB20, ZC4H2, ZEB2, ZFC3H1, ZFP30, ZFYVE26, ZMIZ1, ZMYND10, ZNF408, ZSWIM6

Column: 42003_2024_7078_MOESM3_ESM.xlsx-ST20-Unnamed_19
Genes (2133): A4GALT, AAAS, AAGAB, AARS1, AARS2, ABCA12, ABCA2, ABCA3, ABCA4, ABCB11, ABCB4, ABCC6, ABCC8, ABCC9, ABCD1, ABCG5, ABCG8, ABHD12, ABHD5, ACAD8, ACAD9, ACADM, ACADS, ACADVL, ACAN, ACAT1, ACE, ACER3, ACKR1, ACOX1, ACOX2, ACP5, ACSF3, ACSL4, ACTA1, ACTA2, ACTB, ACTC1, ACTG1, ACTG2, ACTL6A, ACTL6B, ACTN1, ACVRL1, ADA, ADA2, ADAM10, ADAM9, ADAR, ADCY10, ADGRG1, ADGRV1, ADNP, ADRA2B, ADSL, AFF2, AFG2A, AFG3L2, AFP, AGA, AGK, AGL, AGMAT, AGPAT2, AGPS, AGTPBP1, AGXT, AHDC1, AHI1, AICDA, AIFM1, AIMP1, AIP, AIPL1, AIRE, AK2, AKT1, AKT3, ALAS2, ALB, ALDH18A1, ALDH2, ALDH3A2, ALDH5A1, ALDH7A1, ALDOA, ALDOB, ALG1, ALG6, ALK, ALMS1, ALOX12B, ALOXE3, ALPK1, ALPK3, ALPL, ALS2, ALX4, AMELX, AMHR2, AMN, AMPD2, ANAPC1, ANK1, ANK2, ANK3, ANKRD1, ANKRD11, ANKRD26, ANLN, ANO10, ANO5, ANTXR2, AP1S1, AP1S2, AP3B1, AP3B2, AP4S1, AP5Z1, APC, APC2, APOA1, APOB, APOC3, APOE, APP, APPL1, APRT, APTX, AQP2, AQP5, AR, ARFGEF1, ARG1, ARHGAP29, ARHGEF18, ARHGEF9, ARID1A, ARID1B, ARID2, ARL13B, ARL2BP, ARL6, ARMC9, ARNT2, ARSA, ARSB, ARSL, ASAH1, ASL, ASNS, ASPA, ASPM, ASS1, ASXL1, ASXL2, ASXL3, ATF6, ATL1, ATM, ATP13A2, ATP1A2, ATP1A3, ATP2A1, ATP2A2, ATP2B2, ATP2B3, ATP2C1, ATP5F1D, ATP6AP2, ATP6V0A2, ATP6V0A4, ATP6V1B1, ATP6V1B2, ATP7A, ATP7B, ATP8A2, ATP8B1, ATP8B3, ATR, ATRX, ATXN2, AUH, AUTS2, AVP, AVPR2, AXIN2, B3GALNT2, B3GALT6, B3GLCT, BAG3, BAP1, BARD1, BAX, BAZ2B, BBS1, BBS10, BBS12, BBS2, BBS4, BBS5, BBS7, BBS9, BCAP31, BCHE, BCKDHA, BCKDHB, BCL11A, BCL11B, BCOR, BCS1L, BEST1, BICD2, BIN1, BLM, BLTP1, BMP2, BMP4, BMPER, BMPR1A, BMPR1B, BMPR2, BPGM, BPNT2, BRAF, BRAT1, BRCA1, BRCA2, BRF1, BRIP1, BRPF1, BRWD1, BRWD3, BSCL2, BSND, BTD, BTG4, BTK, BUB1, BUB1B, C1QBP, C2CD3, C8B, C9, CA2, CA5A, CA8, CABP4, CACNA1A, CACNA1C, CACNA1D, CACNA1F, CACNA1H, CACNA1S, CACNA2D2, CAD, CAMK2A, CAMK2B, CANT1, CAPN1, CAPN3, CAPN5, CARD11, CASK, CASQ2, CASR, CAV1, CAVIN1, CBS, CC2D2A, CCDC170, CCDC39, CCDC40, CCM2, CCND2, CCNQ, CD164, CD19, CD40LG, CD55, CDAN1, CDC42, CDC42BPB, CDC45, CDC73, CDCA7, CDH1, CDH11, CDH2, CDH23, CDK10, CDK13, CDK19, CDKL5, CDKN1C, CDKN2A, CDON, CEL, CELA2A, CENPE, CEP120, CEP135, CEP152, CEP290, CEP57, CEP63, CEP78, CEP85L, CERKL, CERT1, CFAP298, CFAP300, CFAP410, CFAP418, CFAP43, CFAP69, CFB, CFH, CFI, CFTR, CHAMP1, CHAT, CHD2, CHD3, CHD4, CHD7, CHD8, CHEK2, CHKB, CHM, CHMP1A, CHN1, CHRDL1, CHRM3, CHRNA1, CHRNA4, CHRNB1, CHRND, CHRNE, CHRNG, CHST3, CHST6, CHSY1, CIBAR1, CIC, CILK1, CIT, CLASP1, CLCN1, CLCN2, CLCN4, CLCN5, CLCN7, CLCNKA, CLCNKB, CLDN10, CLDN14, CLDN16, CLDN19, CLIC4, CLMP, CLN3, CLN5, CLN6, CLN8, CLPB, CLPX, CLRN1, CLTC, CNGA1, CNGA3, CNGB1, CNGB3, CNKSR2, CNNM2, CNNM4, CNOT1, CNOT3, CNP, CNTNAP1, CNTNAP2, COA8, COASY, COCH, COG4, COG6, COG7, COG8, COL10A1, COL11A1, COL11A2, COL12A1, COL17A1, COL18A1, COL1A1, COL1A2, COL2A1, COL3A1, COL4A1, COL4A2, COL4A3, COL4A4, COL4A5, COL5A1, COL5A2, COL6A1, COL6A2, COL6A3, COL7A1, COLEC10, COLQ, COMP, COPA, COQ2, COQ8A, COQ9, COX15, COX5A, CP, CPAP, CPLANE1, CPOX, CPS1, CPSF1, CPT1A, CPT1C, CPT2, CR2, CRAT, CRB1, CRB2, CREBBP, CRLF1, CRX, CRYAA, CRYBA1, CRYBB1, CRYBB2, CRYGA, CRYGD, CSF1R, CSF3R, CSNK2A1, CSPP1, CSRP3, CTC1, CTCF, CTLA4, CTNNB1, CTNND1, CTNS, CTSF, CTSK, CUBN, CUL3, CUL4B, CUL7, CUX1, CWF19L1, CYB561, CYB5R3, CYBA, CYBB, CYC1, CYCS, CYFIP2, CYLD, CYP11B1, CYP11B2, CYP17A1, CYP19A1, CYP1B1, CYP21A2, CYP24A1, CYP26B1, CYP27A1, CYP27B1, CYP2U1, CYP4F22, CYP4V2, CYP7B1, DAG1, DARS1, DARS2, DBH, DBT, DCAF17, DCC, DCHS1, DCLRE1C, DCPS, DCTN1, DCX, DDB2, DDC, DDHD2, DDR2, DDX11, DDX3X, DDX41, DDX6, DEAF1, DEGS1, DEPDC5, DES, DGKE, DGUOK, DHCR24, DHCR7, DHDDS, DHODH, DHTKD1, DHX16, DHX37, DHX58, DIAPH1, DICER1, DIS3L2, DKC1, DLD, DLG3, DLG4, DLL1, DLL3, DLL4, DMD, DMP1, DMXL2, DNA2, DNAAF3, DNAAF4, DNAAF5, DNAH1, DNAH11, DNAH2, DNAH5, DNAH8, DNAI1, DNAI2, DNAJB2, DNAJB6, DNAJC19, DNAJC6, DNAL1, DNM1, DNM1L, DNM2, DOCK2, DOCK3, DOCK6, DOCK7, DOCK8, DOK7, DONSON, DPAGT1, DPY19L2, DPYD, DPYS, DRAM2, DRC2, DRC4, DRG1, DSC2, DSCAML1, DSG1, DSG2, DSP, DSPP, DST, DTNBP1, DUOX2, DVL3, DYM, DYNC1H1, DYNC1I2, DYNC2H1, DYNC2I1, DYNC2I2, DYNC2LI1, DYRK1A, DYSF, EARS2, EBF3, EBP, ECE1, ECEL1, ECHS1, EDA, EDAR, EDARADD, EED, EEF1A2, EFHC1, EFNB1, EFTUD2, EGFR, EGLN1, EGR2, EHHADH, EI24, EIF2AK3, EIF2AK4, EIF2B3, EIF2B4, EIF2B5, ELAC2, ELANE, ELMO2, ELN, ELOVL4, ELP1, EMC1, EMD, EML1, ENG, ENPP1, ENTPD5, ENTREP2, EOGT, EP300, EPCAM, EPG5, EPHA2, EPHB2, EPM2A, EPO, EPOR, EPRS1, ERBB2, ERBB3, ERBB4, ERCC1, ERCC2, ERCC3, ERCC5, ERCC6, ERCC8, ERF, ERI1, ERLIN1, ESCO2, ESRRB, ETFA, ETFB, ETFDH, EVC, EVC2, EXOC7, EXT1, EXT2, EYA1, EYA4, EYS, EZH2, F10, F11, F13A1, F2, F7, F8, F9, FA2H, FADD, FAH, FAM20C, FAN1, FANCA, FANCC, FANCD2, FANCE, FANCF, FANCG, FANCI, FANCL, FANCM, FAR1, FARS2, FARSB, FAS, FAT4, FBN1, FBN2, FBP1, FBXL4, FBXO11, FDXR, FECH, FERRY3, FEZF1, FGA, FGB, FGD1, FGF10, FGF13, FGF17, FGF18, FGF20, FGF23, FGF3, FGFR1, FGFR2, FGFR3, FGG, FH, FHL1, FIBP, FIG4, FITM2, FKTN, FLAD1, FLCN, FLG, FLNA, FLNB, FLNC, FLVCR1, FLVCR2, FMO3, FMR1, FOXC1, FOXE3, FOXG1, FOXN1, FOXP1, FOXP2, FOXP3, FOXRED1, FRAS1, FREM2, FRMD7, FRRS1L, FSHB, FSHR, FTCD, FTO, FUCA1, FUS, FUT8, FYCO1, FZD4, FZD6, G6PC1, G6PD, GAA, GAB1, GABBR2, GABRA1, GABRB3, GABRG2, GALC, GALE, GALK1, GALNS, GALNT2, GALNT3, GALT, GAN, GANAB, GARS1, GATA1, GATA2, GATA3, GATAD2B, GATM, GBA1, GBA2, GBE1, GCDH, GCH1, GCK, GCKR, GDAP1, GDAP2, GDF1, GDF5, GDF6, GFAP, GFI1B, GFM1, GFM2, GFPT1, GGCX, GHR, GHSR, GIGYF2, GIPC3, GJA1, GJA3, GJA8, GJB1, GJB2, GJB3, GJB6, GJC2, GK, GLA, GLB1, GLDC, GLDN, GLE1, GLI2, GLI3, GLMN, GLRA1, GLS, GLUD1, GLUL, GM2A, GMPPA, GMPPB, GNAL, GNAO1, GNAS, GNAT1, GNAT2, GNB3, GNE, GNPTAB, GNPTG, GNRHR, GNS, GP1BA, GPC3, GPC4, GPC6, GPD1, GPNMB, GPR101, GPR179, GPSM2, GPX4, GRAMD1B, GREB1L, GRHL3, GRHPR, GRIA1, GRIA3, GRIA4, GRID2, GRIK2, GRIN1, GRIN2A, GRIN2B, GRIP1, GRK1, GRM1, GRM6, GRM7, GRN, GRXCR1, GSDME, GSS, GTF2H5, GTF2IRD1, GTPBP2, GUCY1A1, GUCY2D, GUSB, GYS2, H6PD, HACE1, HADH, HADHA, HADHB, HARS2, HAX1, HBA2, HBB, HCCS, HCN1, HDAC4, HDAC8, HDC, HECW2, HEPACAM, HEPHL1, HERC1, HES7, HEXA, HEXB, HGD, HGF, HGSNAT, HIBCH, HINT1, HIVEP2, HK1, HKDC1, HLCS, HMBS, HMGCL, HMGCS2, HNF1A, HNF1B, HNF4A, HNRNPK, HNRNPU, HOGA1, HOXB1, HOXD13, HPDL, HPRT1, HPS3, HPS4, HPS5, HPS6, HPSE2, HR, HRAS, HRG, HSD17B10, HSD17B3, HSD17B4, HSD3B2, HSD3B7, HSPB1, HSPD1, HSPG2, HTRA1, HTT, HUWE1, HYDIN, IARS2, IBA57, ICOS, IDH2, IDH3A, IDS, IDUA, IFIH1, IFITM5, IFT122, IFT140, IFT172, IFT38, IFT43, IFT52, IFT54, IFT80, IFT81, IGF2R, IGH, IGHMBP2, IGSF1, IGSF3, IKBKG, IKZF1, IL10RA, IL11RA, IL12RB1, IL17RA, IL17RD, IL1RAPL1, IL2RG, IL6ST, IL7R, ILDR1, IMPDH1, IMPG2, INA, INF2, INPP4A, INPP5E, INS, INSR, INVS, IQCB1, IQSEC2, IRF2BPL, IRF6, ISCU, ITGA2B, ITGA6, ITGB2, ITGB4, ITIH6, ITPA, ITPR1, IVD, IVNS1ABP, JAG1, JAGN1, JAK3, JAM2, JAM3, JPH2, JUP, KARS1, KAT14, KAT5, KAT6A, KAT6B, KATNIP, KCNA1, KCNA2, KCNB1, KCNE1, KCNH2, KCNJ1, KCNJ10, KCNJ11, KCNJ18, KCNJ2, KCNK17, KCNK3, KCNMA1, KCNN2, KCNQ1, KCNQ2, KCNQ3, KCNQ4, KCNQ5, KCNT1, KCTD7, KDM4B, KDM5C, KDM6A, KDM6B, KDR, KHDRBS1, KIAA0586, KIAA0753, KIF11, KIF1A, KIF1C, KIF22, KIF5A, KIF7, KIFBP, KIT, KLF7, KLHDC8B, KLHL10, KLHL15, KLHL3, KLHL41, KLHL7, KLKB1, KNL1, KNSTRN, KRAS, KRIT1, KRT1, KRT14, KRT17, KRT5, KRT6A, KRT74, L1CAM, L2HGDH, LAMA1, LAMA2, LAMA3, LAMB2, LAMB3, LAMC2, LAMC3, LAMP2, LARS2, LAS1L, LCA5, LCAT, LDB3, LDLR, LEMD3, LFNG, LGI1, LHCGR, LHX3, LHX4, LIAS, LIFR, LIG4, LIPA, LIPH, LIPT1, LMAN2L, LMBRD1, LMBRD2, LMNA, LMOD1, LMOD3, LMX1B, LOX, LOXHD1, LPA, LPIN1, LPL, LRAT, LRBA, LRP2, LRP4, LRP5, LRP6, LRPPRC, LRRK2, LRSAM1, LSS, LTBP3, LTBP4, LYRM7, LYST, LZTR1, M1AP, MADD, MAEL, MAF, MAFB, MAG, MAGEL2, MAGT1, MAK, MAN2B1, MANBA, MAOA, MAP1B, MAP2K1, MAP2K2, MAP3K1, MAP3K7, MAPK1, MAPRE2, MAPT, MARS1, MARS2, MARVELD2, MASP1, MAT1A, MATN3, MAX, MBD5, MC2R, MC4R, MCC, MCCC1, MCCC2, MCEE, MCIDAS, MCOLN1, MCPH1, MECOM, MECP2, MED12, MED13, MED13L, MED17, MED23, MEF2A, MEF2C, MEGF10, MEGF8, MEN1, MERTK, MET, METTL8, MFF, MFN2, MFRP, MFSD2A, MFSD8, MICU1, MID1, MID2, MIP, MIPEP, MITF, MKKS, MKS1, MLC1, MLH1, MLPH, MMAA, MMAB, MMACHC, MMADHC, MME, MMP21, MMUT, MN1, MOCS1, MOCS2, MOGS, MPDZ, MPI, MPL, MPLKIP, MPV17, MPZ, MPZL2, MRAP, MRE11, MRPL3, MRPS2, MRPS25, MRPS34, MSH2, MSH3, MSH6, MSL3, MSTN, MSTO1, MSX2, MUTYH, MVK, MYBPC1, MYBPC3, MYC, MYCN, MYH11, MYH2, MYH3, MYH6, MYH7, MYH9, MYL3, MYLK, MYO15A, MYO18B, MYO1E, MYO5B, MYO7A, MYOC, MYOT, MYPN, MYRF, MYT1L, NAA10, NAA15, NACC1, NAGA, NAGLU, NALCN, NAXE, NBAS, NBEA, NBEAL2, NBN, NCAPG2, NCAPH, NCF1, NCF2, NCOR1, NDE1, NDP, NDRG1, NDUFAF1, NDUFAF2, NDUFAF5, NDUFS1, NDUFS3, NDUFS6, NDUFS7, NDUFS8, NDUFV1, NEB, NECAP1, NEFL, NEK8, NEK9, NEMF, NEXMIF, NF1, NF2, NFE2L2, NFIX, NFKB1, NFKB2, NFKBIA, NGF, NGLY1, NHLRC1, NHS, NIPAL4, NIPBL, NKX2-1, NKX2-5, NLRP1, NLRP7, NMNAT1, NMNAT2, NOBOX, NOD2, NOG, NONO, NOTCH1, NOTCH2, NOTCH3, NPC1, NPC2, NPHP1, NPHP3, NPHP4, NPHS1, NPHS2, NPR2, NPRL3, NR0B1, NR1D2, NR1H4, NR2E3, NR2F1, NR3C1, NR3C2, NR5A1, NRAS, NRL, NRXN1, NSD1, NSD2, NSDHL, NSMCE2, NSUN2, NT5C2, NT5E, NTHL1, NTNG2, NTRK1, NUBPL, NUP107, NUP188, NUP37, NXN, OAT, OCLN, OCRL, ODAD2, ODAPH, ODC1, OFD1, OGDHL, OGT, OPA1, OPHN1, OPN1MW, ORAI1, OTC, OTOF, OTOG, OTOGL, P2RY12, P3H1, P3H2, PACS2, PAFAH1B1, PAH, PAK3, PALB2, PALS1, PANK2, PARK7, PARN, PATL2, PAX2, PAX3, PAX4, PAX6, PAX8, PAX9, PBX1, PC, PCARE, PCBP1, PCCA, PCCB, PCDH15, PCDH19, PCNT, PCSK1, PCYT1A, PCYT2, PDCD10, PDE10A, PDE2A, PDE3A, PDE6A, PDE6B, PDE6C, PDE6D, PDGFRL, PDHA1, PDHX, PDK3, PDYN, PDZD7, PEPD, PET100, PEX1, PEX10, PEX11B, PEX12, PEX2, PEX26, PEX3, PEX5, PEX6, PEX7, PFKM, PGAM2, PGAP1, PGM1, PGM3, PHC1, PHEX, PHF3, PHF6, PHGDH, PHIP, PHKA1, PHKA2, PHKB, PHKG2, PHOX2B, PID1, PIEZO1, PIEZO2, PIGA, PIGG, PIGK, PIGL, PIGN, PIGT, PIGW, PIK3C2G, PIK3CA, PIK3R1, PIKFYVE, PINK1, PITX2, PITX3, PJVK, PKD1, PKD2, PKHD1, PKLR, PKP2, PLA2G6, PLAA, PLCB4, PLCD1, PLCE1, PLEC, PLG, PLOD1, PLP1, PLPBP, PLXNA1, PMM2, PMP22, PMPCA, PMPCB, PMS2, PNKP, PNLIP, PNP, PNPLA1, PNPLA6, PNPO, PNPT1, POFUT1, POGLUT1, POGZ, POLA1, POLG, POLG2, POLH, POLK, POLR1B, POLR1D, POLR2A, POLR3A, POLR3B, POMGNT2, POMK, POPDC1, PORCN, POU1F1, POU3F4, POU4F3, PPA2, PPARG, PPIL1, PPOX, PPP1R12A, PPP1R15B, PPP3CA, PPT1, PREPL, PRF1, PRKAG2, PRKAR1A, PRKCE, PRKCG, PRKCSH, PRKDC, PRKG1, PRKN, PRNP, PROC, PROK2, PROKR2, PROM1, PROP1, PROS1, PRPF31, PRPF8, PRPH2, PRPS1, PRRT2, PRSS1, PRUNE1, PRX, PSAP, PSAT1, PSEN1, PSEN2, PSMB9, PSMD12, PTCH1, PTDSS1, PTEN, PTH, PTH1R, PTPN11, PTPN14, PTPN23, PTPRT, PTS, PUF60, PURA, PUS3, PUS7, PXDN, PYCR1, PYCR2, PYGL, PYGM, QARS1, QDPR, QRICH1, QRICH2, RAB11B, RAB28, RAB3GAP1, RAB7A, RAC1, RAD21, RAD50, RAD51, RAD51C, RAD51D, RAD54L, RAF1, RAG1, RAG2, RAI1, RAPSN, RARB, RARS1, RARS2, RASA1, RASGRP1, RB1, RBBP8, RBCK1, RBM10, RBM20, RBP4, RCBTB1, RDH11, RDH12, RDH5, RDX, RECQL, RECQL4, REEP1, RELN, RERE, RET, RETREG1, RFX5, RFX6, RHAG, RHO, RHOA, RIMS2, RIPK4, RIT1, RLBP1, RLIM, RMND1, RMP64, RNASEH1, RNASEH2A, RNASEH2B, RNASEH2C, RNASEL, RNF113A, RNF168, RNF213, RNF216, RNF43, RNF6, RNPC3, ROBO1, ROBO3, ROBO4, ROCK1, ROR2, RORB, RP1, RP1L1, RP2, RPE65, RPGR, RPGRIP1, RPGRIP1L, RPIA, RPL10, RPL11, RPL35A, RPL5, RPS19, RPS26, RPS6KA3, RRM2B, RS1, RSPH3, RSPH4A, RSPH9, RSPO4, RTEL1, RTN4IP1, RTTN, RUNX1, RUNX2, RXYLT1, RYR1, RYR2, SACK1H, SACS, SAG, SAMD9, SAMHD1, SAP130, SARM1, SASH1, SATB2, SBDS, SBF2, SC5D, SCAPER, SCARB1, SCARB2, SCEL, SCN1A, SCN1B, SCN2A, SCN2B, SCN4A, SCN5A, SCN8A, SCN9A, SCNN1A, SCNN1B, SCO1, SCO2, SDCCAG8, SDHA, SDHAF2, SDHB, SDHC, SDHD, SEC23B, SEC63, SECISBP2, SELENBP1, SELENON, SEPSECS, SERAC1, SERPINA1, SERPINA6, SERPINB8, SERPINC1, SERPINF1, SERPING1, SETBP1, SETD1A, SETD2, SETD5, SETX, SF3B1, SGCA, SGCB, SGCD, SGCE, SGCG, SGMS2, SGSH, SH2D1A, SH3BP2, SH3PXD2B, SH3TC2, SHANK3, SHH, SHOX, SHROOM4, SI, SIK3, SIL1, SIN3A, SIX1, SKI, SKIC2, SKIC3, SLC12A1, SLC12A2, SLC12A3, SLC12A5, SLC12A6, SLC13A5, SLC16A1, SLC16A2, SLC17A5, SLC18A2, SLC19A2, SLC1A4, SLC20A2, SLC22A5, SLC25A1, SLC25A11, SLC25A12, SLC25A13, SLC25A15, SLC25A19, SLC25A20, SLC25A24, SLC25A26, SLC25A38, SLC25A4, SLC26A2, SLC26A3, SLC26A4, SLC26A5, SLC27A4, SLC2A1, SLC2A10, SLC2A2, SLC30A10, SLC30A2, SLC33A1, SLC35A2, SLC35C1, SLC37A4, SLC39A14, SLC39A4, SLC3A1, SLC40A1, SLC45A1, SLC4A1, SLC4A11, SLC52A2, SLC52A3, SLC5A1, SLC67A1, SLC6A1, SLC6A17, SLC6A3, SLC6A5, SLC6A8, SLC7A7, SLC7A8, SLC7A9, SLC9A3, SLC9A6, SLCO2A1, SLIT2, SLK, SLURP1, SLX4, SMAD3, SMAD4, SMAD6, SMARCA2, SMARCA4, SMARCAL1, SMARCB1, SMARCC2, SMARCD1, SMARCE1, SMC1A, SMC3, SMCHD1, SMN1, SMO, SMPD1, SMPD4, SMS, SNCA, SNRNP200, SNRPE, SNX10, SNX14, SOD1, SON, SORD, SOS1, SOX10, SOX2, SOX5, SOX9, SPAG1, SPARC, SPAST, SPATA7, SPECC1L, SPEG, SPEN, SPG11, SPG7, SPINK1, SPINK5, SPINT2, SPOP, SPRED1, SPTA1, SPTAN1, SPTB, SPTBN2, SPTBN4, SPTLC1, SPTLC2, SRCAP, SRD5A2, SRD5A3, SREBF1, SRGAP3, SRP19, SRP54, SRP72, SRY, ST14, ST3GAL5, STAC2, STAG1, STAG2, STAG3, STAMBP, STAR, STAT1, STAT3, STIL, STK11, STK4, STRA6, STRADA, STRC, STS, STUB1, STX1B, STXBP1, STXBP2, SUCLA2, SUCLG1, SUFU, SULT2B1, SUMF1, SUN5, SURF1, SUZ12, SYN1, SYNE1, SYNGAP1, SYNJ1, SZT2, TAB2, TACO1, TACR3, TAF1, TAF4B, TAF6, TAF8, TANGO2, TAP2, TARS2, TASP1, TAT, TBC1D23, TBC1D24, TBCD, TBCE, TBCK, TBK1, TBL1X, TBL1XR1, TBR1, TBX19, TBX3, TBX4, TBX5, TBX6, TCF20, TCF4, TCIRG1, TCN2, TCOF1, TCTN2, TCTN3, TECTA, TEK, TENM3, TENM4, TERT, TET3, TEX14, TF, TFAP2A, TFAP2B, TFG, TFR2, TG, TGFB1, TGFB2, TGFB3, TGFBR1, TGFBR2, TGM1, TGM3, TGM5, TH, THAP1, THOC6, THRB, THSD1, THTPA, TIMM50, TINF2, TJP2, TK2, TLK2, TMC1, TMCO1, TMEM107, TMEM127, TMEM165, TMEM216, TMEM218, TMEM237, TMEM240, TMEM260, TMEM43, TMEM67, TMEM70, TMIE, TMLHE, TMPRSS15, TMPRSS3, TNC, TNFRSF1A, TNIK, TNNC1, TNNI3, TNNT2, TNPO3, TNR, TNXB, TOE1, TOGARAM1, TONSL, TOPORS, TP53, TP53RK, TP63, TPK1, TPM1, TPM3, TPO, TPP1, TRAPPC11, TRAPPC3, TRAPPC9, TRDN, TRIM32, TRIM37, TRIM44, TRIM71, TRIO, TRIOBP, TRIP12, TRIP13, TRMU, TRPC3, TRPC6, TRPM1, TRPM3, TRPM6, TRPS1, TRPV3, TRPV4, TRPV6, TRRAP, TSC1, TSC2, TSEN2, TSEN54, TSHR, TSPAN1, TTC12, TTC19, TTC21A, TTC21B, TTC7A, TTLL5, TTN, TTPA, TTR, TUBA1A, TUBA3D, TUBA4A, TUBB, TUBB2B, TUBB3, TUBB4A, TUBB4B, TUBB8, TUBGCP4, TUBGCP6, TULP1, TWIST1, TWIST2, TWNK, TXNDC15, TYK2, TYMP, TYR, TYRP1, U2AF1, UBA5, UBE2A, UBE3A, UBE3B, UBR4, UGDH, UMOD, UNC13D, UNC80, UQCRC1, UROC1, UROD, UROS, USB1, USH1C, USH2A, USP51, USP7, USP8, USP9X, VAPB, VARS1, VARS2, VCAN, VCP, VDR, VHL, VIPAS39, VLDLR, VPS13A, VPS13B, VPS13D, VPS33A, VPS33B, VPS45, VPS4A, VPS51, VPS53, VRK1, VRK2, VSX2, VWF, WAC, WARS2, WAS, WASHC5, WDFY3, WDR1, WDR11, WDR19, WDR26, WDR35, WDR45, WDR62, WDR72, WDR81, WFS1, WHRN, WNK1, WNK4, WNT10A, WNT7A, WRAP53, WRN, WT1, WWOX, XIAP, XK, XPA, XPC, XPO1, XRCC2, XRCC4, XYLT2, YARS1, ZAP70, ZBTB18, ZBTB20, ZBTB24, ZC3H14, ZC4H2, ZDHHC9, ZEB2, ZFPM2, ZFYVE26, ZMIZ1, ZMYND11, ZNF148, ZNF335, ZNF341, ZNF418, ZNF423, ZNF462, ZNF469, ZNF644, ZP3, ZSWIM6
